Paper: PMC8643232
Gene lists read by software from the paper's tables and supplementary files (Rummagene). Names were converted to human gene symbols, whatever the organism studied; row order is not kept.

Column: ECAM2021-7765658.nxml--Protein
Caption: ligand of the target proteins. These docking scores and binding energies are shown in **Table 2**  The docking scores and binding energy of 6 hub targets and luteolinLigandsAKT1ALBJUNMAPK1MAPK3TNF
Genes (6): JUN, AKT1, TNF, MAPK1, MAPK3, ALB
